Paper: PMC13737148
Source: Rummagene, which extracts columns of genes from supplementary tables. Genes are given as human symbols even where the study used another organism, and not in the table's order.

Column: 42003_2026_10667_MOESM2_ESM.pdf-0-Gene
Genes (26): ARF5 C11orf96 CAMK2G CLTC CPNE4 CYP26B1 EFHD2 ENO2 ERBB4 GAD2 HPCA IPCEF1 KCNC2 KLC1 MOAP1 NEFH PFKP PVALB SCN1B SLC6A1 STMN2 TRHDE TRPV3 TUBA1B UCHL1 VAMP1
